Paper: PMC9122932 (part 21 of 23)
Gene lists read by software from the paper's tables and supplementary files (Rummagene). Names were converted to human gene symbols, whatever the organism studied; row order is not kept.

Column: 41598_2022_12610_MOESM2_ESM.xlsx-Supplementary_Table_S14-Unnamed_55
Caption: of patients in the BKT cohort are shown in Table 1 and Supplementary Table **S1**  Supplementary Tables
Genes (135): TMEM185B, TSPYL1, PPARG, SIT1, TMEM11, RBM25, ITPR1, MBP, PGLYRP4, FCRL2, PNMA3, STAP1, SLC12A1, YWHAE, TSN, NAP1L2, TRMT61A, SLC49A3, CLEC4A, PPP1R3C, TMEM9B, SP140, SLC16A1, TOP2A, TNFSF4, LONP1, MRPL40, LECT2, RPL4, PPP1CC, SLAMF1, TFEC, KCNH8, BMS1, TNFAIP6, TMSB15A, FABP1, KDELR1, GCC1, LILRB2, PAEP, S1PR2, ESRP1, DNAI2, SNX4, PPID, EXD3, PTPRCAP, MAP7D1, IL21R, SSBP1, EIF1B, LUM, VSIG4, DIPK2B, PTPRA, STXBP3, TUG1, PRKACA, NFKBIB, ARHGAP15, SIGLEC8, TTC38, NCOR2, COLQ, ASPN, RIT2, NSMAF, LIMD2, ZWINT, INHA, S100A10, ADAMDEC1, PURA, HERC1, CLEC1A, MED25, PDE3A, DPYS, CSRP3, PHLDA2, PRKAG1, CLPP, LILRB4, PTPN4, SEC62, MAP3K13, QRSL1, MS4A4A, RAD17, DNASE2B, PRPF40A, MYOT, CDC42EP2, SOCS1, SH3GL2, ZNF471, MRPL3, C12orf43, MRPS18B, MPO, ISYNA1, HSPA2, MKI67, PLXNB3, ATP6V1F, CD84, ST18, N4BP3, MYH8, PITPNA, EIF2B2, TSHR, RORA, HAUS3, SPRR1B, F9, SLC2A4, CRISP2, LSR, GABARAP, IGF2, PIK3IP1, TBX5, SLC24A2, TPSAB1, ZNF81, LAPTM4A, F5, MCF2L2, VPS54, PVRIG, CD163, ANGPTL7, PAPPA2

Column: 41598_2022_12610_MOESM2_ESM.xlsx-Supplementary_Table_S14-Unnamed_56
Caption: of patients in the BKT cohort are shown in Table 1 and Supplementary Table **S1**  Supplementary Tables
Genes (135): EHHADH, HRH4, PVRIG, MYOZ1, STAP1, IGSF6, ANGPT4, MUL1, TBX21, MAP1A, S100A12, GMPPA, TBC1D13, PTGER2, FST, MMRN2, TNNT3, CLEC4E, GPR87, EPN3, SMOX, CRTAM, PPP1CA, MYF5, MNAT1, PARK7, OBSCN, CUEDC2, CALCOCO2, KCNJ3, TREML2, CDC16, POLR2J, PPIH, F7, PAX3, ZNF205, GGA3, F9, UBE2D1, TARBP2, SLC35A2, LIN28A, F10, GAR1, HPGDS, MOSPD3, PFN2, SH3GL3, LMAN2, ROBO4, MAP2K1, FGA, ZBTB39, AGPS, TRIP4, SLN, PTPRC, DDX27, CCN4, SLAMF8, SETD5, OIP5, CUL7, DDX31, SLC35A5, IRF4, ANKRD55, IGFBP4, ZNF674, TCAP, PRKG1, TCF21, MITF, PTGIS, RFX2, VCL, VCAM1, ZXDB, TRDN, SPC25, RTN1, TUBG1, DPEP2, NMT1, DYNLRB1, RNF2, CNIH4, UBE2D2, NEUROG1, EDA2R, TRAT1, PPP2R5D, RPH3A, ORMDL2, RPL10, NOP53, VSIG4, TEC, ATP6V1F, SKAP1, TFB2M, UBASH3A, AKAP4, MAPKAPK5, BCL10, CD180, WDFY3, PLA2G2D, RGS1, SNTB2, FKBP15, STMN2, STRA6, ADCK2, VPREB3, NCAM1, ST14, TIMM50, TNFRSF10C, WTAP, PRF1, LONP1, PIKFYVE, SPIB, PRPF38B, PZP, RBL2, INPPL1, TXK, RTN3, ATP6V0E1, KCNA2, PTEN, RNF103

Column: 41598_2022_12610_MOESM2_ESM.xlsx-Supplementary_Table_S14-Unnamed_57
Caption: of patients in the BKT cohort are shown in Table 1 and Supplementary Table **S1**  Supplementary Tables
Genes (127): EIF2S2, ENPEP, PAXIP1, UPK3A, TFDP1, RHOF, PSMB4, AP1M2, RPL35A, RFX1, TOP2B, LONRF3, KCNC1, CD163, PDE3A, SH3BP2, RASA3, TREM1, RGS13, STAB1, UBE2D3, MSH3, MBL2, SPTB, TM2D3, SPOCK2, PTN, PSMB7, REM1, PTGIR, F9, GSTO1, MATN2, RHOT1, TRAT1, SYNGR3, CDIPT, SPIB, ITSN2, FGB, F11, ASXL2, COMMD9, NOTCH4, TBC1D9B, CDC50B, ITGB3, TSPAN13, VDAC3, SAMSN1, SMG5, TRPM1, FAM124B, LSM2, HSP90B1, RPA1, CLEC7A, GLRX2, CCDC90B, ESRP1, SH3GL2, SOX4, CLPP, CLEC5A, SSBP1, STAP1, CDC14A, PPP1R13L, TMEM115, ATP6V1D, WDR47, ARL8B, ZNF212, ADAM12, ZNF768, CTDSP1, PDE4A, ANP32B, TGFA, PGM1, ATP8B4, MRPL20, TBX1, TNFSF18, PJA2, TNFSF14, C7orf25, UBASH3A, CBX3, RSRC2, ZNF638, SMG7, ZAP70, N4BP1, TMEM39B, USP10, OBSCN, ACAP2, EIF2B2, CLEC10A, PTGDR, FERMT1, ZDHHC6, BTNL8, CHMP7, COPS6, PPP6C, MYH11, NDUFA3, RGS1, KCNA4, LILRB1, VCL, F13B, UMPS, PTPRCAP, MYOM1, SEMA6C, KHDC1L, PRF1, PTX3, SLC5A7, MARCO, HSPB6, KIF26B, IQCC, STOML2

Column: 41598_2022_12610_MOESM2_ESM.xlsx-Supplementary_Table_S14-Unnamed_58
Caption: of patients in the BKT cohort are shown in Table 1 and Supplementary Table **S1**  Supplementary Tables
Genes (125): ZBTB10, TMEM156, SLC35E1, KCNK1, KIRREL1, PTPRN, TTC27, RAB3B, CCDC81, CIAO1, RPN2, PDE6D, NECAP2, KBTBD12, GGCT, CD300C, PSMA3, UBASH3A, SMC5, PTP4A2, SLC6A1, KRT19, NGLY1, P2RY10, FGG, VPREB3, MKNK1, MDK, NDUFA5, FABP1, SPG21, RIC8A, TM9SF1, TARBP2, UNC119B, MFAP5, FKBP15, PDCD6IP, TMED1, PTPN11, CLIC2, RBM19, PTPRC, MS4A5, NEK2, MYCT1, ZNF282, FBXO38, STAB1, ERLIN1, ZXDC, XDH, LILRB1, TAOK2, ST7, STAM, GIMAP4, SELP, ZNF701, ACBD3, XPNPEP1, S100B, TREM2, TEK, COX5A, UBE3B, WDR6, CPSF1, SLC2A9, KIF4A, DOK3, NDUFB4, CLEC3B, IL17RA, MTMR2, CNBP, EDC4, RARA, HDAC7, PURA, DERA, LRRFIP1, KHDC4, ARHGEF11, MC4R, UBE2G1, CLEC5A, SSX1, SOX11, KCNC3, ZFTRAF1, TNNC2, ZNF135, VNN2, RPN1, WNT2, RAB5A, ABCC9, IGSF6, TAGLN3, KIF21B, GPATCH2, TREML2, MME, OMG, SNX4, CPSF7, EPN3, TRH, ZC3H3, DYRK1B, APOBEC2, TCL1A, SLC49A3, EPHX2, SELPLG, PDE3B, FBP2, PRELP, CEP55, WDR46, F10, ZXDB, ARHGEF18, F13B

Column: 41598_2022_12610_MOESM2_ESM.xlsx-Supplementary_Table_S14-Unnamed_59
Caption: of patients in the BKT cohort are shown in Table 1 and Supplementary Table **S1**  Supplementary Tables
Genes (129): AHNAK, FGL1, ZNF264, WTAP, UBB, TKTL1, TPD52L2, ETHE1, ZFPL1, RPS19, SHCBP1, MMP8, KANK3, SLC26A4, ATP6V1F, SCARF1, DAP3, PTPRCAP, CYFIP1, MOGAT2, IL17RA, MEST, TEK, MYOT, BET1L, RARS1, FGA, LAPTM4B, XCL1, CR1, RNASE2, TRAF3IP3, CHAF1B, RAB35, EIF3A, CDC50B, RARRES1, SH2D1A, CPAP, SLC24A1, SPAST, RAB25, KCND3, CAMK1G, GTPBP4, ZNF133, SNTG2, BCAP31, LDB3, FZD7, ARFGEF3, FAM168B, CAND1, WDR12, RELA, CIAO1, TFEC, F2, FIP1L1, SIRPG, RGS4, ZNF37A, NCOR2, SDS, TEX261, HAUS3, KCTD5, SLC6A4, HS3ST3B1, SLAMF1, LILRB1, VNN1, TNFRSF13B, AKAP13, RBL2, KCNJ3, TNNI1, F11, PRKN, NDEL1, KIF5A, HTRA2, TNXB, ARL6IP4, THRAP3, FCRL2, NEFM, TAS2R14, ARC, ELL, ZNF442, NDST2, RAPSN, MAP7D3, TAOK2, MS4A4A, TP63, TXK, UGT1A8, NFKBIB, MEFV, PRL, ZFTA, SNAP25, CORIN, FERMT1, PSMB2, MTO1, LFNG, FXYD7, COPZ1, RPN2, TIAL1, NDUFAF1, MED20, ADAMDEC1, RAD21, ZC3H15, FABP1, VPREB3, PRG4, CCL4, DNAJC13, OXT, CD300C, NPLOC4, ARHGAP17, PDE4B, WASL

Column: 41598_2022_12610_MOESM2_ESM.xlsx-Supplementary_Table_S14-Unnamed_60
Caption: of patients in the BKT cohort are shown in Table 1 and Supplementary Table **S1**  Supplementary Tables
Genes (125): ZDHHC18, GMNN, IQSEC2, RGS5, CLIP1, KBTBD2, KIF17, LY86, VPREB3, TNFAIP6, ZNF358, ARHGEF11, LHX1, HMGXB4, ZNF214, FBXL5, TEDC2, RBM38, STAP1, TNFRSF21, SLC66A1, TNKS2, ANGPTL7, S100A14, AGAP2, ESYT1, GIMAP6, FXR1, RALY, SLC2A9, LILRB4, NEFH, RCN2, NDST2, RNF113A, SLC18A2, ZDHHC3, SFXN3, SNTG2, ARTN, SAE1, CISD1, SDK2, MFAP4, PMP2, PVRIG, ZNF354A, VIM, TAGLN, THUMPD1, P2RY4, CCL8, MPZL1, SHBG, SLAMF1, KIF5C, GAS2, LRRC15, HYAL2, TRAT1, CRTAM, RARRES2, ZMYND11, F5, QRSL1, EIF3G, TNFRSF17, SLCO1C1, UBE2D1, TUBB2B, SNCG, LILRA1, TCTN2, FTO, GTF3C5, VNN2, MEP1B, SIRPG, LONP1, NKG7, KCNMB4, RANBP1, KLHL9, CIPC, PLEKHM2, TNNT3, RFX1, SDS, FBXW4, PLP1, B4GALT2, PSMC4, AGPS, TRDN, ABI1, NRBP1, RBMS1, BTBD8, UMPS, KCNIP2, PPID, PPM1F, CCDC81, THAP10, STAM2, KCNJ1, CFAP298, RIC3, GFI1B, ZNF771, FGB, HPGDS, MX1, TIE1, FCN2, ZAP70, PYY, S100A6, CTR9, NBAS, CSPP1, F13B, UBE2D4, TMEM115, CLEC5A

Column: 41598_2022_12610_MOESM2_ESM.xlsx-Supplementary_Table_S14-Unnamed_61
Caption: of patients in the BKT cohort are shown in Table 1 and Supplementary Table **S1**  Supplementary Tables
Genes (120): LAX1, TIMCC, PSMD13, LZTS1, CLEC4E, C1orf116, H4C3, SMAD6, MGP, KIF17, SAMSN1, FYCO1, CCDC90B, CLDN5, TBX21, METTL3, FGG, DEPDC5, HNRNPR, CORO1B, EMILIN1, PLSCR1, ARHGEF11, PAX1, ABCF2, ZNF471, SLC6A13, WDR74, DDX4, FABP1, AGGF1, DDN, CUX2, KPNA5, KCNJ13, RGS4, MBTPS1, RBM3, TAOK2, EML3, CSF1, GNL2, IPCEF1, FGA, PTH1R, SH3GLB1, ZNF32, ADAM19, ST7, NCKAP1, MX2, HPS4, TCF7, PPP1CA, ARHGAP15, ATF7IP, VPREB1, SBF1, FKBP15, BUB3, SLC1A7, SEMA6C, UXT, KIF1A, THRA, NUSAP1, BLTP1, SNTB2, TRAF4, IGSF6, ABI1, ZNF286A, TRADD, LILRB3, VANGL2, MAP3K9, DPY19L4, POU1F1, TNFRSF4, TRPM3, CLCA2, CALCOCO2, NEK4, DNAH17, SYP, GATM, RAB25, SPAG16, GSTO1, TJP1, UBXN2B, F9, TTN, LILRB4, RNF103, RPN2, MRPS17, BRIP1, HAUS5, RAMP3, MPZL1, PABPC4, PYHIN1, TNFRSF12A, S100A10, RIOX1, NMT1, USP4, ANKMY1, ZZZ3, SOD1, NELL1, TCF25, TOMM7, TFCP2L1, TRAPPC2L, FAM234B, ARPC4, HNF1B, RFX2

Column: 41598_2022_12610_MOESM2_ESM.xlsx-Supplementary_Table_S14-Unnamed_62
Caption: of patients in the BKT cohort are shown in Table 1 and Supplementary Table **S1**  Supplementary Tables
Genes (114): VPREB3, RGS1, SLTM, LPL, RGS11, SMPD2, BAG3, SIGLEC7, CSF1R, ZC3HAV1, PDE4A, LILRA2, SSBP1, MANF, TFPI, RHOD, GJB4, DEK, RBM25, EI24, PABPC4, MEIS2, TACR2, CTNNA3, PTPN11, FGB, MTHFD2, S100A14, TAC1, PPEF2, CLEC1B, HRH4, YIF1A, TMEM222, MFN1, FGL1, CLDN5, F13B, UBE2O, UBE2Z, C6orf120, GC, TPM3, PAX3, ZBED2, TBCC, S100A12, EMILIN1, CIPC, MYO5A, CALCOCO2, TRAF1, HS3ST2, TLR7, ACTR1A, COPB2, PRF1, NCOR2, SEMA6C, MOGAT2, ZMPSTE24, TREM2, NPY5R, VSIG4, RING1, PLCH2, TNFRSF4, FBXL8, SGCA, NCOA4, YAP1, UTP6, SCAMP2, MTDH, MS4A4A, SSR2, FCN2, GANAB, WDR6, KRT19, ZMYM4, ACBD3, GLRX5, MMP2, CCL2, QRSL1, SMG5, SEZ6L, CLSTN2, NEFL, BAHCC1, XCL1, CCDC102B, ZFP37, XPO1, ZMYM1, UCP3, SNUPN, TRMT112, PKP4, PTCH2, ATP6V1H, KIF21A, CACNA1H, CCL1, RIPK1, ZNF638, DPM2, PROS1, VENTX, BEST1, TUT1, PTPN4, LBX1

Column: 41598_2022_12610_MOESM2_ESM.xlsx-Supplementary_Table_S14-Unnamed_63
Caption: of patients in the BKT cohort are shown in Table 1 and Supplementary Table **S1**  Supplementary Tables
Genes (114): ATP6V1D, UBASH3A, SVEP1, STX4, NOC3L, TAL1, COPZ1, KLRG1, HIGD2A, CCL4, CDIPT, KRT33B, NDST2, TAF1B, EIF2S2, ACBD3, PGLYRP4, ZBTB32, C1orf116, VSIG4, CD93, OBSCN, FGG, RHOG, CUTA, TYR, PLXDC1, ATP2C1, PHLDB1, COMMD9, ITGA8, PCYOX1L, PRPF18, CDK2AP1, AICDA, PGR, FBXW4, CIRSR, DEK, UFD1, AHSP, SMG5, PRB4, RAB3A, PDE6D, COPS8, SNAPC4, GLTP, KIF1A, ZNF711, STX18, TPD52L2, SH3BP2, MYL11, FGA, CSRP3, APOBEC2, PSMA1, CD84, DIRAS3, HRH4, MRPL9, SIRPG, ELMO3, AHNAK, MGP, ACTR2, DNAJA2, S100A6, TREM2, POLR3K, TRAT1, ARID5B, SULT4A1, KRTAP5-1, SEMA6B, B3GALT5, YJU2B, NELL2, PTPN7, KIF3B, MN1, TCOF1, IMP4, SEC62, CNIH4, GHR, RIOK3, WAS, CSF2RB, TMEM70, SIGLEC9, TGFB2, GAS2, FABP1, RPL4, PPM1F, CEPT1, IARS2, SCAMP2, SPATS2, SEC24A, MT3, ST13, PTGES2, RAB27A, ZFYVE9, CXCL12, NOL7, NTRK3, RGS11, UNC50, KIAA0040, TNFSF8

Column: 41598_2022_12610_MOESM2_ESM.xlsx-Supplementary_Table_S14-Unnamed_64
Caption: of patients in the BKT cohort are shown in Table 1 and Supplementary Table **S1**  Supplementary Tables
Genes (111): SLCO5A1, MLXIP, RIPOR1, SASH3, NCOA4, FGL1, B4GALT3, SGK1, TNS4, TPI1, KEAP1, ADAMDEC1, TRAF1, ZNF394, A4GALT, QRSL1, SLC66A1, FBXO40, FGB, RPL5, KSR1, TGM2, FEZ2, BCAP31, PCSK1N, TMEM147, NCAPH, BAIAP2, DENR, ZNF14, PTPN9, HSP90B1, FGFBP1, SIRT3, TAF10, MITF, KRT83, FAM111A, SLC11A1, DCLRE1C, LST1, UFC1, GLDC, CCNB2, PSMA3, DYNLRB1, USP1, SIM1, SFRP4, CDC16, GPR143, CDKN2AIP, PODNL1, LHFPL4, TCAP, SSR1, TOE1, S100A10, CSF3R, OTC, GGPS1, ARPC4, DCLRE1B, GGA1, FGA, BANF1, ICOS, NOVA1, UBASH3A, MYLK, TFEC, CRLF1, SLAMF1, PILRA, VN1R1, CCL7, ARPP21, HAND2, NAP1L2, HTATIP2, GALNT14, SPIN1, YWHAE, H2BC17, CGGBP1, USP10, ZNF548, TMEM161A, ZAP70, ANKRD55, INVS, ARL8B, STAB1, TG, PSG11, KLK2, RBM15, CORIN, B3GNT4, CLEC4M, TSPAN7, CCDC88A, SLC26A4, RGR, NEU3, SERPINB10, DTL, GATM, ZBED2, ATP6V1H, LDB3

Column: 41598_2022_12610_MOESM2_ESM.xlsx-Supplementary_Table_S14-Unnamed_65
Caption: of patients in the BKT cohort are shown in Table 1 and Supplementary Table **S1**  Supplementary Tables
Genes (107): HSPB6, ZFP36L2, SLC1A4, PYHIN1, SLC5A7, IQSEC2, ANP32A, SCAMP1, HSPH1, ATXN2, PEX2, NCKAP1, FANCI, MBTPS1, MMP7, ELMO3, PAX5, METTL9, VTI1B, KBTBD4, NUDT9, MED16, SERPINI2, ERP29, CST7, SLC1A7, GC, SH2D3A, NCAM1, PTTG1, ZFPL1, NR5A2, TPM3, SVEP1, ZAP70, VPS54, SCG3, PSMB2, LSM1, MTMR6, RPL8, PHLDB1, LAMA5, MYOM1, RUVBL1, ROS1, TRAF3IP3, TUBGCP5, G6PC1, PPID, ANKS1A, RALY, TNNC2, KCNK13, CLEC4E, RAD23A, ZMPSTE24, ORMDL2, OGFR, UCP2, ATP6AP2, SLAMF1, TRPC3, PCGF3, FXR2, PDCD6IP, PIKFYVE, TMEM126B, DHRS3, NEK4, MUL1, USP10, MYL12A, KRT84, CCN4, SNX3, ZNF43, CCL8, MYOZ2, SSR4, FGG, OAS1, CIAO3, UFD1, SNX5, KDELR1, COMMD4, FCRL2, SLC14A1, EIF2B2, SPG7, GRB14, NPPC, UBQLN2, TMEM33, BCL10, NUP214, GPRC5D, MBOAT7, PDZD7, NAP1L3, CBX6, ALG13, DYNLT1, RHOF, MMRN2, FGB

Column: 41598_2022_12610_MOESM2_ESM.xlsx-Supplementary_Table_S14-Unnamed_66
Caption: of patients in the BKT cohort are shown in Table 1 and Supplementary Table **S1**  Supplementary Tables
Genes (106): LYVE1, BCKDK, G6PC1, MINPP1, HES2, CTLA4, BICC1, MTMR2, ARHGAP15, S1PR2, NPTX1, HUNK, TNS4, HIPK1, S100A6, TRAT1, COPS8, ZFYVE9, VCAM1, RPL13, BAG2, TCTN2, SLAMF8, CCL17, SPARC, CIC, GHR, MYL6B, SMC6, SSNA1, RNGTT, TLR7, HSP90B1, GAR1, ZMYM4, NDUFA3, TBX21, BZW2, ZNF79, GYS2, CBLL1, NCOA4, SOCS3, CLP1, SHISA6, PPP1CA, PSMC4, NCAM1, SDF2, SNUPN, TAF15, TFEC, AP1M2, FGL1, ZNF747, LECT2, INTS11, PES1, TGOLN2, NSUN5, MYOZ1, CLEC3B, CRISP2, CLDN11, MYOM1, RBL1, TBCC, SEMA6B, ACAP2, SLC38A7, TUFM, DDN, TMEM9B, MYOF, ZNF208, CLPP, SERINC3, TM2D1, RAMP3, S100PBP, HJURP, ZKSCAN3, CYFIP1, FGG, LHFPL4, SSR4, FBP2, RAG2, COL5A3, SOX10, SURF1, ADAMTS2, SERPINA4, PRG2, COMMD9, VWF, TMED10, PIKFYVE, TMEM33, GC, ZNF195, BAIAP2, BAG3, SLC39A1, FAM124B, OAS2

Column: 41598_2022_12610_MOESM2_ESM.xlsx-Supplementary_Table_S14-Unnamed_67
Caption: of patients in the BKT cohort are shown in Table 1 and Supplementary Table **S1**  Supplementary Tables
Genes (98): IFT56, LPO, STAT1, MRPL20, NOP53, OGFOD1, PRDX6, MYL12B, SSH3, CUL5, POGK, MYCT1, PRF1, SPG21, TAGLN, WDR11, AP3B2, BAG2, HSPB7, PSMD13, FXR1, POFUT1, ANAPC5, ZAP70, EMILIN1, SS18, TRAPPC9, USP8, TRMT2B, MPIG6B, ADAMDEC1, PODXL2, WAS, SF3B2, PRDX3, RPL23, ORAI2, GC, POPDC2, ZNF282, HABP2, RAPSN, CCL18, IFT27, MATN4, TTF2, BCAP31, USP22, ZNF358, OMG, KDELR1, G6PC1, SEMA3E, PABPC4, ATXN7L1, TSPAN1, RPS3, GCGR, SGCD, EXOC5, TFEC, PRKG2, FCRL2, COXFA4, GRB14, BCL10, RPA1, WNT7B, ABRAXAS2, OCA2, WDR46, TCOF1, ZC3HAV1, OXTR, SYT5, TPD52L2, CTSW, GLRX3, VPS53, ZNF223, PLIN1, UFD1, FKBP15, PCGF3, MYOT, KSR1, VCL, TNFSF8, SPIN1, FERRY3, ZNF142, TLR8, RGS6, MCM10, FGL1, BAG3, PADI4, MTHFSD

Column: 41598_2022_12610_MOESM2_ESM.xlsx-Supplementary_Table_S14-Unnamed_68
Caption: of patients in the BKT cohort are shown in Table 1 and Supplementary Table **S1**  Supplementary Tables
Genes (99): TNFSF18, ZNF701, MTG1, CTNNA3, GC, ARPC1A, VCP, ARHGEF5, TRAF3IP3, MPZL2, ATXN2L, NAE1, P2RY13, CCDC88A, CHD9, TAP1, ERP29, GCH1, STAM2, ASAP2, DLGAP5, UBASH3A, NDST2, NCAPH, FIRRM, RNF14, STIP1, CBX6, UBA3, GAS2, SPARCL1, GCGR, PAX8, TBXT, ZAP70, PIKFYVE, TMEM40, TRIM46, MINPP1, TRPM3, ZNF264, OSBPL9, BAG3, LRRC59, MYOZ1, APBA3, ANKRD34C, SCARF1, UBTF, TUBA1A, PALM, CCL19, GFPT2, UBE2D1, PAEP, MAGEB4, PGLS, PCDH9, MAP4K5, SNTB2, ARHGEF15, ZNF747, RRM1, PSMA3, PYY, MS4A4A, ADAMDEC1, HAMP, THAP11, GSTA1, SYNPO2L, THAP7, NDUFA5, RBP3, SNX19, PNOC, DUSP12, ACTL6B, PTPN4, TDRD7, RTN4, LYPLA1, COMMD9, RSL24D1, EBAG9, HAND2, LILRB4, SERINC3, DDX21, NPPB, DNPEP, NR2F1, VDAC3, SERPIND1, TTC27, STAU1, LRRC42, RPS6, CX3CR1

Column: 41598_2022_12610_MOESM2_ESM.xlsx-Supplementary_Table_S14-Unnamed_69
Caption: of patients in the BKT cohort are shown in Table 1 and Supplementary Table **S1**  Supplementary Tables
Genes (97): GCGR, OS9, FUBP3, CCL22, ZNF639, PTPRS, XPNPEP1, GLRX2, CRISPLD2, KANK3, UTP6, LMOD1, ZNF446, GPR68, COX7A2L, SLAMF8, TIPRL, GATM, PAX6, SCRN1, HAMP, IPPK, TSC22D3, CXCL10, U2AF2, MELK, TERT, FBXO11, GCKR, BAG2, CCDC121, TCN1, ZAP70, USP4, OBSCN, PLAA, TMEM115, NDRG3, PIAS1, RRM2, TREM1, ACOT9, LRRC17, CACNA1G, PAX3, FBXL5, GYS2, HMGA2, CEP63, PTPN7, GPN1, FAM193B, MORF4L2, ENDOU, PCP4, HAND2, MCF2, MANF, OTULINL, YKT6, NXPH3, PNLIPRP1, HGD, PSMB2, SSX1, GUF1, DYRK1B, RNF7, RPS19, NDRG1, SSR1, RNF113A, MYL11, KHDRBS2, CTR9, CBY1, TGM2, MOGAT2, NEFM, ST8SIA4, MYOF, MRPL12, IGSF6, UQCR11, SLC25A24, STK25, HYAL2, DYNLL1, WDR12, OXTR, UBE2D4, CENPN, MAP3K7, TBC1D2, MMRN1, GCH1, ABCC9

Column: 41598_2022_12610_MOESM2_ESM.xlsx-Supplementary_Table_S14-Unnamed_70
Caption: of patients in the BKT cohort are shown in Table 1 and Supplementary Table **S1**  Supplementary Tables
Genes (94): SMCP, HHEX, ZNF548, BUB3, SOS1, CD101, TACR3, GCKR, CARD14, GC, PCOLCE, TREM2, ZMPSTE24, TMED10, RIN2, KIF15, ACTL7A, APOBEC3F, COX7A2L, CCL23, SCRG1, PDE3A, TRAF3IP3, ENOX1, SEMA6B, POU4F2, CXCL11, DOK4, HYAL2, PDHX, PTPN18, BEST1, INA, REV1, RNF41, SEC24C, PIGG, MAP3K7, WAS, SLAMF1, TIAL1, PRX, MBTPS1, DDX21, C5orf15, LAS1L, LAPTM4A, ZNF142, ASB4, PSMC4, OSBPL11, ZNF768, TMEM184B, DEPDC5, PTPN9, RCVRN, TLR1, NUP62, SLC4A5, LEFTY2, LILRB5, KIF17, ZNF37A, THY1, TXLNA, RRM2, ZBTB1, DYSF, TRDN, LAMB4, GCH1, GINS1, CD93, HAMP, LZTR1, PAPPA, GIMAP6, DNASE2B, PDE9A, EMILIN1, MYL9, MARCO, HSPB7, SDS, RNF8, YIF1B, HABP2, MS4A4A, CXCL2, TBX4, TXN2, FST, NEFH, SPG21

Column: 41598_2022_12610_MOESM2_ESM.xlsx-Supplementary_Table_S14-Unnamed_71
Caption: of patients in the BKT cohort are shown in Table 1 and Supplementary Table **S1**  Supplementary Tables
Genes (92): FBXO40, NRXN1, PDE3B, WAS, PHLDB1, MS4A4A, PAX2, SPC25, WDR46, TF, PEX2, ARHGEF5, OLAH, RANBP9, TYR, RHOT1, RBM4B, PSMD4, ZNF821, SDS, TMEM147, RNASEH1, MRPS11, RHO, PABPC4, SOD1, LILRB4, DNASE2B, GSTA1, MAP7D3, UBA2, CLINT1, TFG, TEX10, VSIG4, GHR, FGD6, CDC123, CCL17, ZAP70, ATF6, N4BP1, POSTN, ABTB2, KCTD5, ATP8B4, CXCL9, GCKR, ASPHD1, ATP6V1H, TMEM11, TCF21, ZNF214, ST6GALNAC2, LRIG2, HDAC5, ALG9, DOC2B, SLC24A1, UBE3A, PRKCB, COLQ, CHD1L, PEG3, SHISA6, COPS6, FAM120A, ADAMDEC1, DNAI2, DCLRE1C, SERPIND1, HLF, COQ2, TMEM184B, ST8SIA2, QKI, PTP4A2, WDR43, ELOVL1, TPM1, EMILIN1, DCLRE1A, HTATIP2, NELL1, UBAC1, CCL24, AURKA, PDGFRA, SEC62, ZNF611, TRPM1, ZNF500

Column: 41598_2022_12610_MOESM2_ESM.xlsx-Supplementary_Table_S14-Unnamed_72
Caption: of patients in the BKT cohort are shown in Table 1 and Supplementary Table **S1**  Supplementary Tables
Genes (90): MOBP, CXCL2, MAML1, ATG5, RAD50, KNTC1, GYS2, MPHOSPH10, TREM2, COMMD9, FKBPL, HPD, ANKFY1, TPM2, GPR65, RGS6, ELMO1, HSPA12A, COL14A1, WTAP, NEFL, N4BP3, PDE4B, TRPC4AP, LST1, MTMR3, FCRL2, SLC30A5, CUEDC2, GLRX2, EIF2B2, VTI1B, TMPRSS4, LILRB4, PSMD7, TNNT3, TMEM70, MRM1, TACR3, HGD, GLIPR1, TYRP1, RORB, TASL, ST7, YAP1, TMPO, OBSCN, IRF2BP1, RBL1, DPY19L4, GTF3C5, PCOLCE, MAP4K5, GANAB, FBXL8, ZNF415, SMNDC1, CLDN6, SRBD1, DHX16, CLEC3B, H3C4, GIPC1, EIF3I, EFR3A, SERPINI1, PDGFRB, ANKRD55, GPR68, MYOZ2, MYOZ3, GLDC, HAL, RBX1, ZKSCAN3, TMEM115, PPP1R13L, CXCR1, SP3, SLAMF1, SEMA6C, THRAP3, OGFR, MYOZ1, ZNF500, TMEM127, PTH1R, DNAJC13, RPRD2

Column: 41598_2022_12610_MOESM2_ESM.xlsx-Supplementary_Table_S14-Unnamed_73
Caption: of patients in the BKT cohort are shown in Table 1 and Supplementary Table **S1**  Supplementary Tables
Genes (87): RAB25, NCOA4, RANBP9, CXCR2, STAB1, ZBTB16, ESYT1, LYVE1, NDUFAF1, LBX1, PSMF1, NXPH3, SERPIND1, MBTPS1, MUC7, LZTR1, ERAL1, PRPH2, INTS15, TP73, BTBD1, TRIM46, FBXL4, ELP1, PKP3, SPTLC1, PPIP5K2, PADI2, GRB14, PSMD13, ZNF37A, EXOC1, NFATC2IP, SCN1A, HHEX, MAPKAP1, TNNT3, TFEC, LMTK1, CAPN11, TGOLN2, MTMR2, ARL8B, BTAF1, BEX1, TMEM70, RNF6, SEC14L5, NUP214, TSGA10, DHX57, VSIG4, SLC1A2, GSTA1, PDE4D, IRF2BP1, DCHS1, TFG, MTMR14, SRP9, VCL, HABP2, PRKCG, SNUPN, HPN, MKRN2, RIC3, NHP2, CASZ1, GPR65, IQSEC3, TNFSF4, FKBP15, SERPINF1, TCF3, PILRA, GINS3, CNPY2, TMEM9B, TROAP, VAMP3, CLDN1, UBA7, PDGFB, ARPP21, NELL2, SNAP91

Column: 41598_2022_12610_MOESM2_ESM.xlsx-Supplementary_Table_S14-Unnamed_74
Caption: of patients in the BKT cohort are shown in Table 1 and Supplementary Table **S1**  Supplementary Tables
Genes (86): CCL18, SMC4, MTMR2, PDGFRB, SLC25A46, HAL, TESK1, HPX, PLN, RRM1, CDT1, CFH, CXCR6, BCL10, HPD, OBSCN, MRPL3, APOBEC2, COLQ, CLEC5A, ZNF221, SCRG1, LONRF3, NPPC, SMC6, NID2, SLC35B1, TUB, CDK2AP1, PTPRN, CDK10, KLK8, TAOK2, HSP90B1, ERAL1, SLC6A12, ARHGEF12, MYOZ1, PCID2, STX16, SURF2, CENPO, SMAGP, DIRAS3, PDK4, SLC30A5, TMEM33, SPIN1, SELP, RETN, WARS1, CHMP7, CORIN, GTPBP4, CHMP2A, KLRG1, PWP1, KCNK12, BAG3, DMTF1, CYTH4, STX18, NCOA4, TDRD7, COPS6, PTPN4, TNFSF18, ZNF174, STAB1, EID1, GYS2, SPG21, VIM, PRDX4, TMEM223, MYF6, DOK2, KDM3A, CLEC4A, SNPH, MKNK1, NOP10, FKBP15, TUBA1B, VCAM1, TTLL4

Column: 41598_2022_12610_MOESM2_ESM.xlsx-Supplementary_Table_S14-Unnamed_75
Caption: of patients in the BKT cohort are shown in Table 1 and Supplementary Table **S1**  Supplementary Tables
Genes (86): LILRB4, METTL9, PTPN7, TMEM123, DNAJC13, RCL1, IL32, MS4A4A, POPDC2, ATP6V0E1, TSPAN13, FNDC3A, NDST2, TNFSF18, SERPIND1, ABCB1, PTPRR, ALX1, ATXN10, B4GALT3, EI24, RAB35, MYOC, BAIAP2, PLP1, GPR65, SIGLEC1, MRM1, BCL2L11, LPAR3, TSHR, THOP1, SLC25A12, STMN2, ARID5B, DYRK1B, TGM3, COL14A1, PTBP2, NSFL1C, FRS2, ARHGAP15, NPTN, NPTX1, CDC37, BCL2L13, PREPL, MTHFD2, ZNF214, CCL23, CDCA3, CYBB, PSTPIP1, S100A14, HRG, KCNK13, FKBP15, USP48, TOR1B, TLK1, LDB3, HGFAC, SLC49A3, H2BC17, GDF5, OSBPL11, PTP4A2, VPS4A, HABP2, WDR11, BCAS2, RRM2, SGSM3, RIN2, MUL1, ADAM12, SULF1, PPP1R3C, SLC12A3, SPAG16, RPGRIP1, HPN, PARK7, YAP1, PREB, B3GALT2

Column: 41598_2022_12610_MOESM2_ESM.xlsx-Supplementary_Table_S14-Unnamed_76
Caption: of patients in the BKT cohort are shown in Table 1 and Supplementary Table **S1**  Supplementary Tables
Genes (88): SIM1, ZBED5, PTGIS, DENND1A, DNAJC13, REM1, ELP1, SERPIND1, ARHGAP33, COG4, PTPN9, PLSCR1, CBLC, ZFC3H1, SYNPO2L, NRCAM, TPP2, TRMT61A, ATP6V1D, LOC728743, SNX11, MPZL1, USO1, PVALB, PLAT, TMEM59L, RAB7A, SEC24A, FAM107A, SIRT2, SRC, VPREB1, XYLT2, TLR7, KCNAB2, PCDHGA9, TMEM115, SPRING1, TMEM147, IGFBP1, UPF2, SOS1, SF3A1, MYOD1, EMILIN1, ZFPL1, SKIC3, COX7A2L, PIAS1, CBX3, ATP2C1, TSPO2, SLC17A1, MRPL24, THPO, MXRA5, CCDC85C, AHDC1, TECPR2, HPX, RIPK1, HMGCS2, PRMT3, LONRF1, SLC66A1, TMEM126B, SPOCK2, MFAP5, ITGB1BP1, CYTH4, CEACAM21, MPHOSPH6, SLC35B1, MAT2B, GPR68, TDRD7, NCK2, SNX13, SPIN1, G6PC3, TMEM9B, CNKSR2, ZMYM4, PPM1F, CDK5R1, SLAMF8, HSPH1, CFH

Column: 41598_2022_12610_MOESM2_ESM.xlsx-Supplementary_Table_S14-Unnamed_77
Caption: of patients in the BKT cohort are shown in Table 1 and Supplementary Table **S1**  Supplementary Tables
Genes (84): TRIM29, CDC14A, OMG, ITIH2, GIMAP6, FZD7, MRPS31, DHX38, DEFA4, STRAP, GREM1, HS3ST3A1, RNF10, TBC1D16, ZNF780B, ATP6V1H, ZNF37A, TCAP, TMED10, STAT2, GAS7, MBTPS1, SYNCRIP, GPR132, APPL1, HAMP, SNED1, PODXL, FAIM2, STAP1, BUB3, VSIG4, TLR8, TBC1D17, CD163, SLC24A1, PHLDB1, CLPP, SRF, ZXDB, SLN, BSN, PRKCE, RAB3A, YLPM1, CLEC1A, SLC9A6, OBSCN, HGD, TFB2M, ZBTB16, PORCN, SMC5, HRG, TMEM70, ZNF688, STX12, PTN, LONRF3, RGS9, NEUROG2, NKX6-1, TAOK2, LONRF1, PEX2, HP, CEP57, KDELR1, AKAP8, TPT1, CLEC5A, UBAC1, DPEP2, C19orf53, MARCO, TRAPPC3, LPAR5, SLC5A2, SLAMF8, TNNT2, DENR, IQSEC2, SERINC3, HGFAC

Column: 41598_2022_12610_MOESM2_ESM.xlsx-Supplementary_Table_S14-Unnamed_78
Caption: of patients in the BKT cohort are shown in Table 1 and Supplementary Table **S1**  Supplementary Tables
Genes (83): IL18RAP, HSPB7, INPP5E, ZZZ3, CCR2, COPB2, NEUROD6, ZFYVE21, IGFBP1, DNASE2B, RGS16, IL19, KLK5, SIGLEC7, PCDH9, DOK3, APPBP2, MS4A6A, ARHGAP26, PIR, KDELR2, CDK2AP1, ANKRD1, RIPK1, UCP3, PROS1, CCN4, RAD21, OSBPL11, TSN, EI24, METAP1, CD101, CDC50B, GGCT, TRIM10, SPIB, HHEX, DNAJC2, SLC18A2, LRP4, PIKFYVE, IL17RA, NHEJ1, PPARG, TCF21, REC8, ESS2, CNKSR1, SMC2, SNX3, FERRY3, AURKA, ATXN2L, HAP1, LYPLA2, KEAP1, RGS5, ITIH3, HPX, ACSM5, TAOK2, ZNF133, PTPRN, HMGCS2, IFT27, TREM2, MS4A4A, MATR3, SLC49A3, EFR3A, NPY5R, ASAP2, LILRB2, SIGLEC9, PCDH12, LPIN3, DDN, GANAB, TMEM11, DDX18, MYL11, CGRRF1

Column: 41598_2022_12610_MOESM2_ESM.xlsx-Supplementary_Table_S14-Unnamed_79
Caption: of patients in the BKT cohort are shown in Table 1 and Supplementary Table **S1**  Supplementary Tables
Genes (82): OSBPL11, G0S2, CD209, S1PR2, HTATIP2, P2RY13, DSTN, MYOZ1, REEP1, ECD, PSTPIP1, LYPLA2, LRRC14B, KNG1, CYTH2, GNL2, ATXN2L, MED16, NTRK1, GDF5, SNX5, SIGLEC7, ADAMDEC1, THRAP3, LRRC17, LDHAL6B, GMPPA, TXNL1, FKBP15, PODNL1, RGS9, ABTB2, MYOM1, ITIH2, RAB27A, GTPBP4, PCP4, OASL, CHAC1, APBB3, TUBG2, DCTN6, DDX24, RORA, SNAPC4, GDF3, ZDHHC24, MAST2, HP, ZKSCAN4, MKRN2, MYL12A, HRG, SEMA6C, MAP7D3, LRP4, LY86, VPREB1, EMILIN1, RB1, HLF, RARB, DYNLT1, EIF2S2, PTGER2, HAMP, TMPO, SLC66A1, MTMR3, KLF1, PDE5A, ZMYM4, FSTL4, RANBP3, EIPR1, ZNF142, AGGF1, DPEP2, EFEMP2, ARHGEF1, SPTBN5, SYN2

Column: 41598_2022_12610_MOESM2_ESM.xlsx-Supplementary_Table_S14-Unnamed_80
Caption: of patients in the BKT cohort are shown in Table 1 and Supplementary Table **S1**  Supplementary Tables
Genes (80): TUSC2, SYPL1, ECPAS, NTRK2, USP14, UBE2D2, EMILIN1, HPD, BTAF1, CNIH4, TNFRSF14, HAT1, EIF4E2, COPS2, DBF4, DEF6, IL18RAP, AKAP3, LHX2, ITIH3, FEZ2, CLEC5A, KIF3B, RARRES1, EBI3, ARHGEF1, C1orf116, NUBP2, SLC49A3, YKT6, FAM32A, CHMP5, LGALS4, TPI1, LILRA5, GUF1, BTBD8, PEX11B, ERGIC3, ADAM19, STAR, MTDH, USP36, INTS5, SLC38A7, ZNF155, EID1, GIPC1, SIGLEC8, CIAO1, HSD11B1, SIGLEC9, CLEC10A, RTN1, HYAL1, IL17B, U2AF2, ZNF324B, PDE9A, CPA4, PRDX4, RBL1, LSM6, MANF, SGK1, ARPC4, LYG2, TREM1, PTPRJ, GOLGA7, CLDN17, CILP, HPX, TTK, ZDHHC24, DLC1, RASL11B, TMEM70, ZNF771, EMCN

Column: 41598_2022_12610_MOESM2_ESM.xlsx-Supplementary_Table_S14-Unnamed_81
Caption: of patients in the BKT cohort are shown in Table 1 and Supplementary Table **S1**  Supplementary Tables
Genes (78): LIPC, HPGDS, GPR52, NCBP2, DOK2, IGFALS, LBX1, CORO7, CUTA, PEG3, CSRP3, PAX7, DCTN6, RAB3B, PLEKHB2, ACTR1A, METAP2, CCR2, KNG1, ZBTB16, XPOT, MS4A6A, COPZ2, RGS9, ADGRE3, VPS53, CACNA1H, UBE2D3, RRAS2, MAP4K5, HSD17B2, SCN1A, MYL9, TNR, ANAPC5, ELL, HSPB7, PSTPIP1, GDAP1L1, HRG, BCL2L13, DHX38, ADO, SLC25A24, GNA13, ACSL6, IBTK, RHOT1, GAR1, VAMP3, LEFTY1, TMEM59, IMP4, ZBED2, HPN, LYG2, PRKRA, INPP4B, SOX18, ADAMDEC1, TRAF1, AZIN1, SIGLEC7, MACROH2A1, RRM1, POMT2, BCAS2, RARRES2, IPO13, TSHB, ZBTB1, SEC24C, PPM1F, KSR1, SLC1A4, SF3B5, BAG5, IRX4

Column: 41598_2022_12610_MOESM2_ESM.xlsx-Supplementary_Table_S14-Unnamed_82
Caption: of patients in the BKT cohort are shown in Table 1 and Supplementary Table **S1**  Supplementary Tables
Genes (77): MAST1, WNT2, ORMDL2, TMEM33, REM1, MAOB, COL5A3, TXNL1, N4BP1, NPTN, CTNNA3, ENTPD1, ZNF174, SLC12A2, SH3GL2, ASAP2, GNL2, GLRX2, OTOF, HYAL1, PSTPIP1, ZBTB1, SEZ6L, MYH13, LECT2, ANKRD55, SIGLEC9, NCKAP1, SERPINI1, XPOT, TXNDC9, ODR4, NUP93, IGF2BP3, POSTN, ANGPTL4, CAMKV, MIER2, ADCK2, DACT1, TMEM59L, H2BC13, NOP10, BAG2, BFSP2, ARHGEF1, SAE1, MRPL40, CCL1, PPM1F, CCR9, CD93, IL18RAP, HPX, DNAJA2, MAP3K2, BAHD1, ERGIC3, BAG3, TP73, DIRAS3, ROBO4, UBE2N, AVIL, ITIH3, PDHA2, RETN, ARHGEF15, SLC61A1, RGS4, GYG2, LUC7L3, KEAP1, RHBDF2, MACC1, KIF2C, TNFRSF4

Column: 41598_2022_12610_MOESM2_ESM.xlsx-Supplementary_Table_S14-Unnamed_83
Caption: of patients in the BKT cohort are shown in Table 1 and Supplementary Table **S1**  Supplementary Tables
Genes (78): PPCS, ARL8B, RAMP3, SEC24A, SOX10, CROCC, CPSF1, COMMD9, PPP3CA, FAIM2, IARS2, UTF1, ZIC3, PIP4K2C, ATP5MJ, GANAB, H2BC14, SNED1, IGFALS, KYNU, KIF20A, EOMES, MYL11, HMGN4, TRIM32, SLAMF8, TSPAN2, RALY, JTB, CRLF1, PTP4A2, ADAMDEC1, LSR, GPR52, ATP2C1, ACTR1A, TOP3B, TBC1D16, SLC1A6, PGRMC1, TMED7, HRG, RASIP1, MSH5, PREPL, PPP1R13L, WDR59, NKAIN1, CD163, KHK, TXNL4B, MGAT5B, CCN4, GRAP2, SNX17, PLP1, SMPX, GPR173, KIF3B, MXRA8, TMEM161A, SHMT2, CCL2, LILRB1, UQCRC2, ZWINT, DERA, RRAD, ENDOU, CLEC1B, MAT1A, THAP3, PCTP, LGALS4, TRPC3, RRAS2, CD160, TXN

Column: 41598_2022_12610_MOESM2_ESM.xlsx-Supplementary_Table_S14-Unnamed_84
Caption: of patients in the BKT cohort are shown in Table 1 and Supplementary Table **S1**  Supplementary Tables
Genes (77): SP100, DMAC2, SLC38A10, NPHS2, FAM120A, OTOF, SOX14, DPEP2, SPAG9, PMFBP1, GPR68, TMEM39B, TAF1B, IGFBP1, GPR87, INHBC, CXCL12, SCAMP1, SLC24A2, SLC16A6, COPS6, RNF11, ACTR1A, PRKCG, RWDD1, MINPP1, TTLL5, RNF8, SALL1, NDUFAF1, SLAMF1, TYR, FCMR, ITGA8, CD101, UQCR10, WDR41, OBI1, KLKB1, PARK7, HAMP, SIGLEC9, EIF3M, ITIH3, CTR9, SLC6A1, MED9, UBE2D4, SNX17, OLFML3, YIF1A, DDX49, VRK2, CCDC88A, MMP24, GIT2, TMED10, BET1L, DHRS3, PMP2, WBP4, CD300C, FBXL18, PCGF3, PMPCA, HDHD5, MKRN3, MAML1, GANAB, TXNDC9, MBL2, CBLL1, ZNF654, LIPC, CNBP, CFDP1, RAB11FIP2

Column: 41598_2022_12610_MOESM2_ESM.xlsx-Supplementary_Table_S14-Unnamed_85
Caption: of patients in the BKT cohort are shown in Table 1 and Supplementary Table **S1**  Supplementary Tables
Genes (77): COL14A1, STAT1, KHK, KLHL26, SPG21, DNASE2B, ASB4, SDC2, EDF1, N4BP3, RNF7, RAB3GAP1, NBAS, NUP188, MAPK10, ADAMDEC1, HSPB7, SIX5, MAP3K6, TMEM161A, DAP3, CSTF2T, MFN1, UBAP2L, HES2, NOL7, SLC8A1, ZPBP, ACSBG1, SFRP4, SF3B2, BAG2, LYPLA1, GRAP2, LRRC8E, RCN3, XPNPEP1, MRGPRE, ADIPOQ, ANP32B, POU1F1, CROCC, ITIH2, VPS35, RACGAP1, B4GALT3, PDIA6, PSTPIP1, ZNF444, NID2, NUP85, CLPP, GIMAP4, ZMAT4, SLC25A24, MT1G, MAOB, DCAF7, RIPOR2, ITM2A, MS4A6A, WASHC5, ZDHHC3, SEMA6C, DYNC2I1, COPS8, QKI, DNAJC13, FGL2, INSR, YIF1B, KNG1, USP15, SOS1, UNC5C, SCG3, ADAMTS2
